Paper: PMC11614739 (part 1 of 3)
Gene lists read by software from the paper's tables and supplementary files (Rummagene). Names were converted to human gene symbols, whatever the organism studied; row order is not kept.

Column: 41593_2024_1791_MOESM4_ESM.xlsx-EC_up_genes-gene_name; 41593_2024_1791_MOESM4_ESM.xlsx-EC_up_genes-gene
Genes (120): MARCHF6, CAMK2B, WDR49, ACAP2, FAM13C, KCNN3, VCAN, ARRB1, CERS6, CNKSR2, TLE1, SEM1, AQP4, TNS1, VPS13C, GRAMD2B, KIF1B, NR2F1, LRMDA, NIN, CAB39L, DPYSL3, EAF2, PRRT2, ERBIN, KDM3A, GJA1, PSD2, ALDH7A1, WDFY2, ZRANB2, DLGAP1, PRMT2, SERINC5, GARNL3, LPIN1, CPE, PLCH1, TPCN1, CKB, CSRP1, IL17RB, MTM1, ACACB, BCAN, ST8SIA1, COL21A1, USP54, MAP4K5, CDH23, HMGN3, GMPR, NTRK2, NEBL, AHNAK, SERPINI2, ADCY2, ECHDC2, CAPN2, NBPF26, KANTR, ITM2C, TJP2, RPS6KA2, XKR6, MRAS, PLEKHA5, DAPK1, ARHGEF4, IGSF11, ZHX3, PLIN5, APOE, ACADVL, HHATL, LUC7L3, MT1G, PARD3, MYBPC1, TAFA5, ITGB8, PHYHD1, APP, HP1BP3, TMEM132C, ZBTB16, GSN, SLC39A11, MAP7, ATP9A, PLXDC2, TOGARAM2, HNRNPDL, SREBF1, CNTN1, ASB3, NPL, MPHOSPH8, ITGB4, CCNL2, NEK11, TMEM132B, ID4, NEDD4L, ANGPT1, PTTG1IP, SRRM2, PDE3A, MAP2, SLC16A9, NAV3, FRMPD2, PNISR, SYTL4, RNF24, FSTL5, ANKS1B, AGBL4, RAVER2, HIP1R

Column: 41593_2024_1791_MOESM4_ESM.xlsx-EC_down_genes-gene_name; 41593_2024_1791_MOESM4_ESM.xlsx-EC_down_genes-gene
Genes (143): SLC24A3, IGF1R, YAP1, PCSK5, SFPQ, ESRRG, DOCK4, CTNNA1, BMPR1B, PHACTR1, JAK1, EPB41L2, LARGE1, ABHD2, FGFR2, ZNF462, TRIM9, MAPT, FAM184A, PTAR1, TCF7L2, CDC14B, SLC1A2, CMIP, EFR3A, ENOX1, TGFB2, MGST1, CAMKMT, MINK1, UNC5C, GLG1, PTN, SH3RF1, HIF1A, MAN2A1, ZFHX3, SLC6A1, ABLIM1, MAP3K5, CLEC16A, BMPR2, UBE2H, SLCO1C1, KDM4C, FNBP1, ARHGAP24, DDAH1, ASAP2, MAP4K4, CAMK1D, LIMCH1, MAGI1, TLK1, APC, FBXL7, CEP85L, PDZRN3, MRTFA, GLI2, MAGI2, AASS, EFR3B, RAB31, DHRSX, ZNRF3, PPP6R2, AOPEP, RORB, ACOT11, PLSCR4, WWC1, RALGAPA2, LSAMP, FAF1, ACSL6, GPD2, ZFYVE28, AHCYL1, CPEB4, DPF3, MED12L, CDHR3, GNAO1, CACNB2, MSI2, ZMAT1, PDE3B, FOXO3, NOL4, VTI1A, CTNND1, TULP3, GABRA2, SOBP, SGCD, SEPTIN11, OSBPL6, SEC14L1, HS2ST1, RTN4, SUMF1, CADM1, MROH7, ZHX2, UBAC2, MEIS2, AHCYL2, MCC, ALDH1L1, EPN2, NIPSNAP2, SLC35F1, NRXN1, MFHAS1, ZNF827, FIGN, KLF7, KCNMA1, CDH2, RGS20, DPH6, ACACA, DOK5, SFMBT2, CADM2, CHN1, MRTFB, ADGRL3, LRP1B, SPRED1, AVL9, FNDC3B, RBFOX2, PIP4K2A, PSD3, SLC4A4, PACS1, GPC5, CHST11, PRKD1, SHROOM3, ZNF532

Column: 41593_2024_1791_MOESM4_ESM.xlsx-ITG_up_genes-gene
Genes (31): BMPR1B, ANOS1, ABCC9, SMURF2, ANO6, TMTC2, CPNE8, UNC5C, PAMR1, ZBTB7C, MSRA, BMPR2, GNA14, FBXL7, TENM2, GNAQ, RBMS3, ITGAV, MAST4, CDHR3, ARHGEF12, MARCHF3, CAMSAP2, CA8, CLIP1, PSD3, CACHD1, AKAP12, PREX2, ENTREP1, FGF2

Column: 41593_2024_1791_MOESM4_ESM.xlsx-ITG_down_genes-gene
Genes (12): FAM107A, SLC14A1, SLC20A2, PLEKHG1, ATP2B2, LRRC4C, LHFPL6, ACSBG1, FAT3, ITPKB, EGLN3, VAV3

Column: 41593_2024_1791_MOESM4_ESM.xlsx-PFC_up_genes-gene
Genes (28): CHPT1, PLEKHA7, CACNA2D3, OPHN1, LRRTM4, ME1, FOXG1, PDE4D, PRRX1, PTCH1, RDX, HGF, HRH1, MGLL, FMNL2, RNPC3, COL5A3, CABLES1, RERG, KIF21A, EFNA5, PER3, RAB11A, COL16A1, PDE3B, ZIC1, INTU, DDX5

Column: 41593_2024_1791_MOESM4_ESM.xlsx-PFC_down_genes-gene
Genes (59): CIRBP, PLEKHA5, MT1E, FGF2, SMAD3, TGFBR3, HPSE2, APOE, LIMS1, PSAP, HSP90AA1, PRKRIP1, BOC, GNAS, PTPRJ, FLRT2, CHL1, NTM, BBOX1, ANTXR1, AHNAK, BICD1, ATN1, ASPNAT, ALCAM, TBC1D1, DPP10, PDE8B, INPP5F, NLGN4X, CAMK2D, NPAS3, ENSA, ADCY8, TMEM108, IGFBP7, FSTL1, LDLRAD3, CAMSAP2, NAV2, ZFP36L1, DPP6, SPOCK1, PLEC, PAMR1, ASAP3, UTRN, THRB, BRINP1, CDK14, GAPDH, AKAP12, CLU, SGIP1, PDE7B, ECE1, GNG7, PLXNB1, ABCA1

Column: 41593_2024_1791_MOESM4_ESM.xlsx-V2_up_genes-gene
Genes (11): ATP1A2, SLC1A2, RAPGEF3, FGFR3, ATP1B2, NDRG2, NCAN, PTGDS, SLC27A1, MMD2, GLUL

Column: 41593_2024_1791_MOESM4_ESM.xlsx-V2_down_genes-gene
Genes (30): ADCY2, OTUD7B, LPP, DPYSL2, VPS13C, TAB2, RNF19A, TRIO, SORBS1, PCGF5, PTPRZ1, FKBP5, PFKP, FYN, TMTC1, SPATS2L, MAOB, GLIS3, PDE4B, PALLD, WLS, DRC11, PLOD2, IRS2, RYR3, OPHN1, GPT2, REV3L, COLEC12, LDLRAD4

Column: 41593_2024_1791_MOESM4_ESM.xlsx-V1_up_genes-gene
Genes (84): ZFYVE28, PRKCA, ALK, NAV1, PRICKLE2, RGS6, SPRED2, SLC35F1, KCNQ3, ANTXR1, AGAP1, SRGAP1, F3, PFKFB3, RIMS1, DGKG, TPST1, PLCB1, PTPRJ, PTPN9, CACNB2, SAMD4A, CLU, TRPM3, MAPK4, EGLN3, ETV6, KCND3, MAOB, CECR2, PDE8B, SORBS1, IRS2, MACF1, EHBP1, HSP90AA1, IRAG1, BRINP1, GNAS, BCR, NALF1, RALGAPA2, DTNA, PITPNC1, ANGPTL4, LRIG1, RIN2, SLC6A11, PLCE1, LHFPL6, SREBF2, ALDH1A1, SLC20A2, NPAS2, CALN1, ARHGEF3, BAALC, SPOCK1, CNN3, NAV2, FGFR2, HPSE2, MT-CO1, KALRN, ZMIZ1, RGS20, IGFBP7, GAPDH, LIMS1, SYNE1, GFAP, TENM4, GNG7, BCL6, PGCKA1, RGMA, SCARA3, DNER, PTPRD, SCD5, RFX4, SERPINE2, RGS7, PDE4B

Column: 41593_2024_1791_MOESM4_ESM.xlsx-V1_down_genes-gene
Genes (110): CDC14A, TNIK, CSGALNACT1, MARCHF6, GPM6B, NHSL1, TPD52L1, FMNL2, NEBL, ZHX3, N4BP2L2, ATP13A4, AQP4, SMYD3, ARHGAP32, GABBR1, ACSS1, ASPH, SGK3, PDE4D, SOX6, PDE4DIP, FBXL17, CRB1, PLXDC2, NUMB, LMO3, BMP2K, NDRG2, GLI3, EFNA5, RAD51B, RFTN2, CKB, RPS6KA2, DOCK7, RNPC3, RANBP3L, ATP1A2, FTH1, CHPT1, OSBPL1A, PRKN, CNTN1, HIF3A, FUT9, NTRK2, WWOX, TSC22D2, MAP4K5, MYO6, GRAMD2B, PBX1, TNRC6A, MEGF10, ELP4, PARD3, ADGRA3, ANKS1B, ZSWIM6, ANKDD1A, NAV3, UBR3, TRIM2, EPHA6, EFEMP1, GJA1, SLC7A11, GLUD1, ARHGAP5, ECHDC2, FAM171B, CAMK2G, TDRD3, CPEB3, TTYH1, DNM3, ACACB, PRKG1, RSRP1, PNISR, LUC7L3, TBC1D5, RBMS3, MGAT4C, KIF1B, INTU, TENM2, MLLT10, ZFHX4, CPE, DLC1, ARHGAP26, CARMIL1, PON2, REPS1, ANK2, EPS15, PPP1R9A, NCKAP5, ADGRV1, PCDH7, HMGB1, ZNF280D, NKAIN3, ASB3, KCNN3, EPHB1, PIK3C2A, TNRC6B

Column: 41593_2024_1791_MOESM6_ESM.xlsx-spatial_gene_sets-gene
Genes (503): INTU, DISC1, ME1, FOS, SPP1, CADM1, FAT3, TUSC3, VAV3, GRIP1, ITPR2, CCSER1, PGCKA1, SDC4, SYNDIG1, PLXDC2, RIN2, SPARC, KIAA1217, PON2, CHORDC1, MEIKIN, STUM, RUNX1, ARHGAP29, HOPX, ARHGEF12, IL33, DDIT4, ZFP36L1, SLC38A1, ALK, PDE5A, PMP2, TMEM132C, CERS6, ADIRF, STIP1, PAMR1, CPQ, PDE10A, RAPH1, ARMC3, ANO5, ITM2C, MIDN, ADAMTS9, ROR1, JAZF1, FAM171B, SLC44A1, MEF2A, VCAN, FRMD4A, SLC20A2, FAM13C, RALGAPA2, NRXN1, SERPINA3, TENM3, CFAP47, PDE4DIP, RNF19A, GRIA1, SPECC1, TMTC1, DOCK4, ACTN1, OXR1, PRRX1, NKAIN2, FAP, EPHA4, CSMD3, S100B, CDH23, MPPED2, IFITM3, NR2F2, LIMS1, SLC35D4, PARP8, ID3, NCAN, ID2, LAMA2, KCNJ3, COX7C, PRKG1, PIP5K1B, ADAM12, GFAP, UNC79, CXCL14, SCARA3, SLC27A1, ATP10B, AEBP1, FYB1, RHOJ, NDRG1, CRYAB, DNER, GPR158, GSN, EFEMP1, ST8SIA1, MT1G, LRMDA, ARHGAP15, ZFYVE28, JUN, HGF, HSPH1, PLEKHA5, BAG3, CEP85L, CP, SEMA5A, PTPRJ, RDX, SEMA3D, GPD2, DNAJB2, WDR49, TAFA1, MASP1, ATP9A, ASRGL1, IGSF11, MYBPC1, STXBP5, THSD4, PDE4D, APP, NKAIN4, PTPRG, ROBO2, ATP5F1E, DPP6, SOD2, MT1M, DACH1, ABTB2, PTPRD, RASL12, ELMO1, CPEB4, SLC60A2, ZNF98, ADAMTSL3, CAMK1D, MAP7, ZNF804B, SLCO1C1, GNAQ, MGLL, LRRC3B, NFASC, ITPKC, MYH9, NLGN1, RCAN1, PRKAG2, RNF220, ACTN2, OSBPL1A, COPS9, DHFR, TTN, SIPA1L1, MAST4, SLC14A1, HSPE1, GNA14, STXBP5L, RTN1, KITLG, GMPR, TJP2, PREX2, DPP10, DBI, NRP2, SLCO2B1, HS3ST5, KIAA0930, SH3BGR, HDAC9, SGK1, SH3RF3, RELL1, SEZ6L, DYNLL1, CREB5, CLU, SGCD, IGFBP5, PAWR, ITGB4, CNN3, SULF1, BICC1, ARID5B, PLCB1, SLC39A14, FOXG1, PSD3, AHCYL2, NTNG1, DGKB, AKAP6, ITPR1, RGS20, MOB4, KCNE4, FGFR2, PDE3B, XYLT1, KCNN2, CALM2, HEPN1, TPST1, SAT1, SAMD4A, SLC39A12, CACNA2D3, GLUL, MYRIP, GPR37L1, SLC1A3, ANGPT1, P2RY14, PRRT2, MSRA, DNAJB1, CADPS, COL5A3, SYNM, VIM, PNN, SH3GL2, EIF1, CAP2, RNF43, SHOC1, ANTXR1, SLC8A1, CNTN1, LRRTM4, PTGDS, AGBL4, MAN1C1, MGAT4C, LIMCH1, SRGAP1, ETNPPL, KCTD8, CNTNAP3B, UNC5C, SYNPO2, SNED1, HSPB8, SEMA6A, NALF1, SPRED2, LMNTD1, MT1X, GRIA2, RGS6, ARHGAP24, GYS1, GRIA4, DNAH14, UBB, SLCO3A1, DIAPH2, GRAMD1C, MT1E, RNF182, ELOVL5, SON, DCHS2, SERPINH1, HSP90AB1, SRPX2, F3, HSPA1A, PNISR, KCNMA1, SMURF2, LRRC7, SLC44A3, ABHD3, ALCAM, CA8, ID4, TENM4, SHROOM3, TMEM164, ELL2, ABCA1, GAPDH, EGF, AQP4, AGT, MATN2, PDZRN3, NTRK2, MT3, SYTL4, CHL1, COX6C, COL16A1, SOX6, CST3, COL21A1, PPP1R3C, LRAT, CECR2, PRR16, C8orf34, SLC15A2, PTPN9, DLC1, ATP8B4, HS6ST3, RALYL, MACROD2, CLIC4, OSBPL11, CTXND1, LMO2, TSPAN7, CFAP54, TGFB2, OSBPL6, FTH1, SMAD9, KCNN3, XKR6, OLFM2, MAP1B, DST, S100A1, MAP2, MRAS, WASF3, ST6GALNAC3, TNC, CCDC85A, BAALC, PKNOX2, CRB1, PTGES3, HSP90AA1, MEF2C, PLSCR1, PTPRE, SGCZ, ANO6, SERINC5, MKNK2, CTNNA2, ADAM28, SERPINE2, RERG, STK32A, ASAP3, UBC, SNTB1, SRGAP2, TFRC, DDR2, IFI16, MMD2, DNAH7, HSPA4L, CCBE1, HNRNPDL, PPFIA2, RIMS1, PRKX, HPSE2, DGKG, BRINP2, ATP5MK, RAPGEF3, SHISA6, FBXL7, HSPB1, CHI3L1, DRC11, HMGN3, SERPINI2, DAAM2, PPP1R9A, RBMS3, RHBDL3, DDX5, IPCEF1, HSPA1B, PRDX1, RANBP3L, CNKSR2, NAMPT, HRH1, NKAIN3, GUCY1A1, GPC6, SPOCK1, RASGEF1B, SLC1A2, PLAGL1, L3MBTL4, PACRG, MACF1, CRIM1, TMEM132A, KCND2, TUT4, LRFN5, GRAMD2B, ACTB, GJA1, SLC35F1, INPP5D, KCND3, APBB1IP, CHST11, PDGFRB, FREM2, PHACTR1, ARGLU1, EMP1, NRP1, MAPRE2, GABRA2, FSTL5, SRSF5, NPL, FMN1, DNAJA1, HS3ST3B1, TLN2, MT2A, PDE3A, OSBPL3, CACNB2, ZIC1, AGBL1, SRRM2, RORB, ALDH1A1, SLC7A5, LDHB, SNRPN, SLC6A11, PRICKLE2, MT1F, PLPP1, EPHB1, HMGB1, SLC4A4, MGAT5, GFRA1, PTN, HSPD1, DOCK2, LAMA4, BNC2, FRMPD4, FKBP5, ANKFN1, TSHZ2, IFITM2, CHST9, LHFPL6, ENTREP1, KAZN, DCLK1, RBPMS, DOCK8, INPP5F, FRMPD2, DPYSL3, SLC16A9, WLS, TBXAS1, PRP4K, DNM3, PLCG2, EFNA5, GRID2, APOE, ABI3BP, PLD5, ZRANB2, CALN1, GRM3, GARNL3, EPHA6, ITGAV

Column: 41593_2024_1791_MOESM7_ESM.xlsx-temporal_gene_sets-gene
Genes (797): PSAP, DBI, CACHD1, KIAA0825, EFCAB11, PALLD, RXRA, INPP5F, PDE4DIP, AKAP13, FBXO2, ITGB8, NTRK2, ATP13A3, TMEM132B, PKIG, MCF2L2, SPOCK1, AJAP1, VCL, NTM, PKNOX2, MKNK2, ANGPTL4, BAIAP3, OSBPL11, MTMR1, FRMD5, ST6GAL1, SLC24A4, ZNF44, RPS27, OAZ1, ELOVL6, XKR6, RHOT1, PLPP3, RASSF8, SCML1, TAB2, CFAP221, SASH1, SLC7A11, MASP1, CRYL1, PTPRE, TRAK1, FUT8, SLC1A3, ASRGL1, STAT3, CPE, PNRC1, XRRA1, ENO1, DNAJC6, CAP2, HSPA9, MT2A, PTOV1, ACYP2, GLUD1, NDUFC1, CNTNAP3B, PAPPA2, GNAL, ZER1, PCNX2, RAMP1, RANBP17, CHL1, BRINP2, NFIC, ZNF532, NFE2L2, ENTREP1, INPPL1, SRPX2, ST6GALNAC3, GPC5, BRINP1, CSGALNACT1, TGFBR3, NCKAP5, COL21A1, MAN2A1, NCEH1, MAP3K14, GALNT2, CDH11, PLK5, FOXG1, SLC8A1, CLYBL, EPHX1, TNS1, WBP2NL, MT1M, ARL17B, CDHR3, LMNTD1, GRIK2, GASK1A, TNNI3K, STARD3, SUMF1, MAOB, HYDIN, CCND3, SERPINE2, MSRA, ARHGAP24, UGP2, EEF2K, THSD7A, GPR37L1, USP9Y, DEAF1, NAV1, UQCRB, SARAF, ETV1, MATN2, HIP1R, CMTM4, EPHA4, RDX, SGMS2, ATP2C1, DRC11, STIP1, ANAPC16, LUC7L3, UNC79, PBXIP1, ZNF518A, PLCG2, RGS6, ULK4, SEL1L3, SERPINA3, ZC3H12C, PROS1, OSBPL6, CHDH, GLCCI1, CPEB3, PLSCR1, PHACTR1, CALN1, CCBE1, MGAT4C, CRB1, STK40, EMP1, HSPA1B, MYO1E, TRIM9, LMO2, HSPA4L, DGKG, PNISR, DENND4A, TGFB2, LARP7, SLC13A3, CROCC, ENOX1, SOCS3, NDRG1, MT3, COL28A1, GFRA1, TMBIM6, SOD2, CCDC102B, LRRC7, PDZRN4, NUDT3, TMEM132A, MEIKIN, RPS28, NFIB, CASTOR2, NCAM2, GLUL, CRYAB, RPLP2, FIGN, DYNLRB1, ALDH7A1, KCNIP4, IFI16, SEPTIN8, CSRP1, SOX6, SQSTM1, WDPCP, HSPE1, FBXO32, ENTPD1, GPRC5B, STK32A, IL33, ZRANB3, PLEC, ATP10B, AGBL4, MXD1, SGIP1, NPNT, RBM25, TMEM164, RPL37A, PAPOLA, NAV3, BANP, MSI2, DPY19L3, DDHD1, MOB4, RHOQ, PNPLA6, NALCN, RFTN1, RTN4, FGF14, COX7C, GJA1, GALNT16, ZBTB16, IFT88, NIBAN1, ETV6, KNOP1, FTL, HSPB8, AHCYL1, HGSNAT, HSPA1A, RPLP1, LDHB, PGCKA1, DDR2, RWDD3, NEK1, GNAS, PRICKLE2, FRMD4A, ZNF708, MAPRE2, PTCHD1, DLGAP1, LIMS1, DHFR, LYVE1, SIRAL2, PDE4B, PSD2, NUPR1, SCLT1, SEZ6L, ANKDD1A, HSP90AA1, NEK6, ZFYVE28, MED12L, ITPR2, RPS24, CD81, MSH3, SYT1, KLHL24, SOD1, TEX9, FKBP5, ZBTB7A, RASGEF1B, P3H2, PRTG, PAMR1, KCND3, COX6A1, BTD, EYA2, UBASH3B, GAREM2, BAG3, SIPA1L2, POU6F2, ETNPPL, ZFP36, NRP1, OSMR, IL6ST, CLIC4, CD59, HMGN1, CHORDC1, BMPR1B, DPH6, PPP1R3C, HIF3A, S100A6, ARHGAP26, RALYL, STXBP6, TMT1A, PTAR1, PNN, PUM3, CLIP1, BTBD9, RANBP3L, MALRD1, ACACB, ARMCX4, SPATA6, FGFR1, ITGB4, ARID5B, AK3, TPT1, MACF1, CATSPERE, NEDD4L, CIRBP, FGGY, BCL6, LMOD1, MTERF1, CDKL1, ALDH1A1, SLC39A14, COL27A1, FGFR3, ANKFN1, RANGAP1, MIB1, SMARCD3, FOXP1, SEPTIN11, EMX2, CLEC16A, CABLES1, SREBF1, TPD52L1, GPT2, MAST4, BMP2K, CSMD1, MAP4K4, NAALADL2, IGF1R, HGF, RELL1, HIF1A, OGT, SLC7A5, COXFA4, EEF1A1, PDE10A, SHISA6, KALRN, RIN2, DHRSX, MACROD2, TCAF2, ASB3, BNIP3L, CCDC200, AEBP1, ATP5ME, AKAP12, SLC35D4, CRIM1, SLC9B2, NKTR, CPEB4, HES1, COL5A3, CNN3, SMAD9, EIF2S2, UBE2E2, PDE4D, TENM2, FKBP4, RBMS3, CKB, CHKA, SERPINH1, SDS, ATP5PF, SRRM1, DAB1, DCLK1, HP1BP3, ATP5MK, ELL2, DNAJB2, PLCE1, SAT1, LRP4, MAP2, FGF1, EXT1, CDH23, PGK1, TRIO, LCOR, MT1F, DNAJA4, ARMH1, KLF6, KLHL32, L3MBTL4, ITPKC, CD47, CNKSR2, RCAN1, SMAD1, ADHFE1, DKK3, UPP2, GABRB1, HSPD1, P4HA1, ALDH2, PCLO, FOSL2, IL1R1, CREB5, SIRPA, DPP6, CA12, ELOVL5, OTUD7B, PDS5A, PPARGC1A, SLC1A2, KIAA0930, MT1E, KCNQ3, CNTN1, WWTR1, CLU, RPS21, TRPM3, PMP2, COX6C, DNAH7, DDIT4, CNTNAP3, ZMAT1, TARBP1, HPSE2, ZDHHC21, NRCAM, ACTR3B, GNA14, ANOS1, ST13, SDC4, CNTNAP2, MPDZ, SNTA1, B4GALNT4, PTMS, HSPA4, DEPP1, AASS, HSP90AB1, GLI2, KCNN3, ADAMTSL3, PFKP, BACE2, CTSD, FAM227B, DYNC2H1, B4GALT5, TMEM232, MBNL2, LDLRAD3, ABHD3, TSC22D2, NDUFB2, TNC, SUGT1, CMIP, BBS2, ATP1B2, APOL6, EVA1C, MMP16, VIM, SMTN, ZNF98, DOCK4, SCN11A, EFCAB6, PFKFB3, OSBPL1A, PCED1B, RASSF4, AP3B1, USP3, ALK, TSHZ1, FGF2, SLC44A1, PIK3CA, PLOD3, RAPGEF4, GRAMD2B, GDAP1, CDC14B, TMEM108, HSPH1, VEGFA, HMBOX1, RORA, NFAT5, USP54, EIF3E, ATP5F1E, NLGN4Y, TMEM184B, CAMK2N1, TNIK, HEPN1, LMO3, HELB, UBB, PTGES3, RHPN1, DACH1, APPL2, SERF2, DNAJB6, TPST1, TANC1, IL6R, ATG10, IFITM3, HIVEP2, ID2, UNC5C, UNC5D, GAPDH, FLRT2, GARNL3, CALM1, LPIN1, ANO6, SLC20A2, NFIL3, NALF1, ZNF248, TESK2, CC2D2B, RFX2, CCT4, CDK14, PIK3C2A, MORF4L2, LIMCH1, IRS2, GRK3, CRISPLD1, KREMEN1, GADD45G, MYH9, DNAJA1, NTRK3, ZFP36L1, PLXNB1, SH3BGR, LAMA4, UBC, LGALS3, PRDX1, ARHGAP35, CCDC7, AP3B2, CPNE8, APC, ZNF516, SLC27A1, PHYHIPL, ARHGEF4, RGMA, S100A1, ADCY9, ANTXR1, COPS9, TCF20, CACNA2D3, F3, SCARA3, JDP2, CCND2, IL17RB, ZNF441, MAF, CP, KAT2A, NXN, CCSER1, GFAP, ACSL3, LCNL1, ARHGEF3, MAFG, ST6GALNAC6, PLOD2, FAIM2, CRB2, NPL, WFS1, GPCPD1, DNAJB1, PARD3, TCP1, SYTL2, PLEKHH2, ENOSF1, SESN1, SFPQ, PKD1, KAZN, ZFP36L2, ATP2B4, NRP2, SELENOW, LIFR, GPR158, ZNF804B, DPP10, CACYBP, GATM, MRAS, IFITM2, RPL38, KCNIP1, EML6, MKRN3, ABCC9, IRAK1BP1, LRRC37A3, UNC80, RIMS1, ST8SIA1, ARHGAP29, SPRED1, TRIM66, ACTN1, PTMA, TMTC1, SLC4A4, ATP13A4, SAMD4A, ERCC6L2, SLC14A1, MT1X, ATP9B, SNX3, WIPF1, ENDOD1, CHI3L1, DOCK7, TVP23C, GPC6, KIAA1328, RPS25, APOE, AKAP6, SLC38A2, CAMK2D, COLEC12, TRMT9B, SPRED2, HMGB1, SLC6A1, ABI1, HAGHL, CDH20, FRMPD2, NDUFB4, LEPR, SLC39A11, UGCG, TMC1, PPP2R2B, RERG, GRIA2, PHYHD1, TPCN1, CST3, HHATL, MRPS6, HSPA8, GPC4, NAMPT, LMO4, LUC7L2, METTL15, PRAG1, MTR, EGLN3, SYNM, SRP14, UTY, PLCL1, PRELID2, MGST1, NRXN3, HIBCH, VCAN, NUFIP2, DYNLL1, NRIP1, CADPS, PDS5B, EIF1, DZIP3, FOS, DST, SALL3, CLIP2, TXNIP, ZNF462, NMD3, PEBP1, STK33, PSAT1, SESN2, GAB1, KCNJ10, UBE2B, PADI2, GOLGA8B, SULF1, PTPN13, ZC2HC1A, NWD1, LRMDA, SSBP3, HSPB1, SOS1, PLA2G4C, TRPC1, LRRC3B, SLC39A12, SESN3, DAAM2, MFAP3L, ZNRF3, AFF1, HMGN3, MAN1C1, PACS1, SLC18B1, NPAS2, ASPNAT, MT1G, STON2, MFHAS1, RYR3, MTUS1, CEBPB, SGCD, TMTC2, CCDC144A, IFRD1, WHRN, LDLR, HUNK, RBPMS, FNIP1, ADGRV1, SLC44A3, LRFN5, AHSA1, PSD3, ACSS1, NKAIN2, SLF2, TENM4, OGFRL1, SPP1, PPP5C, HOPX, EPM2A, YBX3, FXR1

Column: 41593_2024_1791_MOESM8_ESM.xlsx-astH0-gene; 41593_2024_1791_MOESM8_ESM.xlsx-astH0-gene_1
Genes (632): DCLK2, USH1C, ARHGAP24, MEGF10, MYO10, RASL12, CRISPLD1, ZNF804B, DNAJB1, FN1, LTBP1, HIF3A, PROS1, OSMR, RUFY3, SCN1A, ANKRD28, LDLRAD4, PPP3CA, P3H2, GJA1, RGS7, FGF2, SLC13A5, LMO2, LYST, AOPEP, PDE7B, LRRN3, BNC2, MAP2, CASK, NRXN1, DGKZ, CHKA, SNED1, PIP5K1B, SDC4, PPP1R12B, DIP2C, FBN1, PDE3B, SYT9, PLCB1, YBX3, MTSS2, CSPG5, ZMAT3, ELL2, CCDC14, PFKFB3, GAN, SPAG1, SH3RF1, FRY, SLC39A14, MYRIP, FLRT2, NFIB, LRRN1, FRMPD3, RAB7A, GABRG1, H3-3B, SULF1, LMO3, DOCK5, FABP5, ETV6, SLC25A48, HSPB1, PTPN4, BAIAP2, RASGEF1B, WWTR1, NCAN, ABCA1, AQP1, OSBPL11, C3, C2orf72, SEMA6A, MAP7, MTMR10, NLGN4X, MRAS, RGS9, ADGRB3, GRAMD1C, SHB, RORA, CERS6, GRIN2C, STK40, SLC15A2, DNAH7, LRRC4C, SORBS1, PBX3, EYA1, PARP8, ANKFN1, PRKCA, ZFHX4, ST6GAL1, LRP1B, OLFM2, MOB3B, BRINP2, DNAJA4, KLHL24, SCG3, KALRN, GFPT2, LHX2, GNG12, GSE1, SUSD6, ARRB1, MGAT5, MT-CO3, TJP2, SYNE1, DPYSL3, GJB6, DST, CAST, MRTFA, ABCC1, MLLT3, HSPH1, EGFR, EPHB1, KCNJ10, KCNA2, SPARC, CAMK2G, ALPK1, ADGRB1, PLIN5, COL4A2, MAN2A1, TMEM108, GNG7, ITGB4, S100B, GEM, IGFBP5, ANKDD1A, ANGPTL4, PKIA, TPD52L1, SLC9A9, DDR2, SRGAP3, ARHGAP31, FBXL2, ADGRG1, FOSL2, TMT1A, STK17B, SLC39A11, GLIS3, EPB41L3, MAGI2, ID3, MT-CO2, SLC24A3, CST3, RTN1, GPAM, CEP350, SGK1, CSMD1, PFKFB2, GAREM2, ATP1A2, PRKCE, NRXN3, WDR49, ST8SIA1, STAMBPL1, STK32A, DCUN1D1, GLCCI1, PCDH7, PIP4K2A, MYO1E, ROR1, ATP13A4, FAM20C, STXBP5, PCDH17, TAFA5, ANTXR1, PCED1B, PLCE1, MAP1B, SEL1L3, MYO5C, CKB, PLCB4, LSAMP, CP, FOS, HSP90AA1, GNA14, AEBP1, ADAMTSL3, POU6F2, EEF2K, HSPA1B, MT2A, GABRA2, ZSWIM6, PLEKHA6, CCL2, GRAMD1B, CHST11, DNM3, HSPD1, SYNPO2, RHOJ, CPNE8, LRAT, B3GAT2, ADAMTS9, TNIK, NAV2, CFAP54, HS6ST3, BMPR2, PDE4D, UGCG, MFGE8, ANGPT1, MAN1A1, MCC, CTDSPL, PRAG1, HSD17B7, CNN3, SMAD1, SLC6A1, ALK, NR3C2, FGD4, NKAIN3, GALNT15, MERTK, PLCL1, CACHD1, MGST1, CADPS, FRMD4A, SND1, TSPAN7, S100A6, DGKG, ID2, MAOB, RIMS1, SYTL4, CASKIN1, BICD1, KCNJ16, MICALL2, NRCAM, HELB, DCHS2, AHI1, NOD1, TENM4, AHCYL2, SLC24A4, JAM2, SERPINA3, ABI3BP, SLC1A2, IFITM3, COL4A1, ARHGEF3, GBP2, MMD2, CNTFR, MT-ND2, PKNOX2, L3MBTL4, HSPB8, ABCD2, ARHGEF10, CMYA5, DPP10, TBC1D4, ADGRL3, ACTN1, PTCH1, TTN, APLNR, UTRN, EYA2, HTRA1, NHS, CADM1, OTUD7A, MEIKIN, KAZN, HGF, PLSCR1, ADCY8, SH3GL2, PTAR1, ADAMTS17, THRB, DPYD, LRP4, DLC1, HEPACAM, PLOD2, CHST9, ABCC4, CFAP47, KCNN2, PHF21B, AQP4, PPFIA1, ESRRG, FREM2, PRRX1, NAV1, SLC44A3, HMGCLL1, DACH1, ACSS1, HYDIN, TAB2, EXPH5, TSHZ2, BACH2, CD99, CHI3L1, USP54, SHROOM3, PLEKHG1, EFNA5, ENTREP1, ALCAM, IGFBP7, SLC8A1, SLC27A1, ANOS1, KCNJ3, GALNT13, ITPKC, ADAM12, RFX4, SLC1A4, ATP9A, GPC5, GUCY1A1, PDE4B, HSPA1A, ACSL6, FAXDC2, TMTC1, RANBP3L, BTBD9, MSRA, SLC6A11, TRIO, BMPR1A, OSGIN2, STXBP5L, ZFYVE28, FRMPD2, TMEM184B, PAM, GBE1, ARHGAP6, IFI16, TPST1, DNER, CHD9, MED13L, CAMK2D, GAB2, SLC4A4, PDE1C, GASK1A, GMPR, HS3ST5, DENND2B, GRIA2, NUPR1, GRIP1, SNTB1, SLC38A1, ASTN1, TTYH1, CNKSR2, CAMK1D, TMOD2, IRS2, CLIP1, CDH20, AMER2, EGF, MAN1C1, TXNRD1, HILPDA, RNF182, DPYSL2, CNTN5, CDHR3, MT1X, KREMEN1, ASPNAT, MT-ATP6, EGLN3, SLC7A10, LAMA1, ZNF98, CACNA2D3, PTPRJ, SNTA1, GNAO1, LIMK2, PIK3R1, PIK3C2A, PLCG1, MATN2, SLCO3A1, CCDC85A, VCL, LDLR, SPSB1, RGCC, SLCO1C1, PTPRK, WIF1, PTN, CEP85L, SGCD, TCAF2, GRM3, PLEKHA5, CLASP2, CSRNP3, STIM2, PDGFRB, ACSBG1, SOX5, PCLO, GADD45B, RAPGEF3, TANC1, PLXNB1, ADCY2, PSD2, RNF220, ARID5B, ATL2, PLXDC2, GRID2, AKAP13, PID1, SASH1, BICC1, TCF4, RETREG1, HPSE2, C8orf34, TRIL, DAAM1, KCTD8, RAB11A, ZFP36, ERBB4, GALNT10, BAALC, CRYAB, FRMD5, VCAN, FAM171B, POFUT3, RFTN2, RFTN1, ELOVL5, SPATA13, FAM184A, TRPM3, PITPNM2, GAPDH, CACNA1C, KLHL32, SPON1, STUM, CALN1, B4GALT5, MASP1, TPCN1, KCNIP4, CACNB2, NAMPT, GFAP, ENHO, ANO6, ROBO2, ACTN2, EPHA5, ABCC9, DGKD, RERG, MAPRE2, EPHA4, GALNT16, SLC25A18, NFASC, MACROD2, GPC6, SEC14L1, NDRG2, MT-ND1, PHLPP1, BAG3, SLC16A9, RORB, COL21A1, ZDHHC14, PDE8B, AGBL4, POU2F1, GPM6A, GLUL, ALDH1A1, BOC, BRINP3, ATP13A3, GPSM2, POC1B, DGKB, CD44, SCARA3, SLC39A12, AHNAK, HES6, FGF1, EMP1, IL1R1, LMNTD1, SMAD9, UBC, ATP11A, KIF5C, TOX, MAP3K14, NCKAP5, ATP1B2, LIMS1, TENM2, FGFR3, PLXNA2, SOD2, MT-ND4, JUNB, SERPINH1, GYG2, ATP8A1, CD38, SMC5, SLC7A2, PPP2R2B, MT-CYB, SYNE2, KIAA1549L, CTNNA2, TNS3, RNF19A, GRIA1, NHSL1, SFXN5, PPARGC1A, TNC, COL5A3, CPEB3, FAP, DTNA, MT-ND3, MRTFB, CARMIL1, HMGN3, TCF7L1, BCL6, VAV3, SERPINI2, WASF3, AKAP6, AP1S2, CADM2, ELOVL2, CLIC4, PRKG1, ZFP36L1, CEBPD, COL23A1, LAMA4, GPR158, PLPP4, PTPRG, DCLK1, ITSN1, APP, GPR37L1, CDH10, GRK3, DENND4A, CNTNAP2, TIPARP, KLF12, CACNA1B, CLDN10, ITPKB, OGFRL1, MFHAS1, JUN, CABLES1, CNTNAP3B, ST6GALNAC3, ABAT, SH3BGR, IQCJ-SCHIP1, CPE

Column: 41593_2024_1791_MOESM8_ESM.xlsx-astH0-Top_genes_of_interest
Genes (10): MERTK, EGFR, GLUL, SGCD, HPSE2, GRIA2, SLC1A2, NRXN1, PTN, GRM3

Column: 41593_2024_1791_MOESM8_ESM.xlsx-astNeu-gene
Genes (449): RASGRF2, KCNQ5, GRIA3, C1QTNF4, HDAC9, DLGAP1, CLVS2, LINGO1, DAB1, LMO4, RPS27, ADAM22, SLC22A16, NCALD, STXBP1, HCN1, GRIA4, PAXBP1, SNCA, TMEFF2, ZBTB7A, GRIK2, PTPRT, PREX2, CLVS1, PCSK2, CYRIB, ABCA5, PTPRZ1, SH3GL3, ELAPOR2, TNR, NLGN1, LRFN5, UHRF2, PCDH11X, YWHAB, PAK5, FAIM2, LINGO2, GRM5, SYN2, AFF3, PLSCR4, NPAS1, ZC3H13, KCNB1, R3HDM1, SEZ6L2, HIF1A, CDH13, SYT16, ROBO1, DDIT4, COL25A1, MICAL3, PCDH11Y, NELL1, MEF2C, MYO16, CLIP2, NR3C1, CA8, ANO4, BMERB1, POTEG, CLTA, GABRG2, MBP, LRMDA, USP53, ITPR2, SETBP1, LRIG1, SLIT2, DPP6, NRG1, LRRTM4, AMPH, SYT1, CSGALNACT1, CNTN4, AP3M1, SPARCL1, DHFR, HES1, FRMD3, SH3D19, SHANK2, TAFA2, CSMD2, RAPGEF5, PTPRD, SPRED1, ZNF804A, MMP16, PDE10A, CLU, CHD5, CTTNBP2, OAF, ACSS3, KCTD16, RCAN2, LIPA, CABP1, HEPN1, ATP10B, PRKCB, FSTL4, RTN3, CERS4, GPR160, PLP1, SLC44A1, ZDHHC21, CORO2B, SLC35F3, PRICKLE1, STEAP1B, TNNI3K, EFEMP1, CTNNA3, HECW2, GABRG3, DMD, SZT2, PTCHD4, SYN3, LIFR, GABRB3, DCC, SNTG1, DDAH1, SLAIN1, PDLIM5, AK5, ATP1B1, NRGN, TRHDE, SRRM4, ANK3, TTLL7, FGF13, CREBRF, GRIN1, ITGAV, AGAP1, ITM2C, FRMD4B, RAPGEF6, GRIN2A, ABRAXAS1, NBPF26, ADGRL2, RPH3A, CACNA1D, KLHL29, HSPA12A, UNC13C, NBEA, KSR2, CSMD3, CLNK, CAMK2A, MDGA2, OPCML, PHYHIP, APC, SRRM3, MCTP1, LGR4, QKI, ANKRD30BL, LDB2, ABCG1, ARPP21, CNTNAP5, GABRA1, FAM222B, SLC4A8, FAM184B, PRUNE2, SORBS2, QDPR, LHFPL3, HCK, POLR2F, DLGAP4, CAP2, PTPRR, DGKI, INTU, KHDRBS3, IL1RAPL2, KCNC2, RNPC3, DNAJC6, ZFY, DOK6, CENPP, SYTL3, LARGE1, KIAA1217, PLXNA4, USP8, GABRB2, CHRM3, THSD4, GRM7, RYR3, SLC4A10, FTH1, TENM1, PXK, TF, PTGDS, EDIL3, GNAI1, SLC24A2, SPOCK1, CNTNAP4, KIRREL3, TSC22D2, CDH12, PDE1A, SLC44A5, GRB10, ACSBG2, LRRC7, F3, CIT, CDH8, UNC5C, PAK3, PDZRN4, ADARB2, ZNF385B, ANKS1B, FRMPD4, RIMS2, RAPGEF4, GRIK1, CPNE4, RASAL2, ABLIM2, ST8SIA5, RBFOX3, TMEM266, CALM1, SLC35F4, KCNH1, MT1M, APPL2, NECAB1, PLCL2, ARHGAP15, DNM1, PALM2AKAP2, GRIN2B, MTUS2, NELL2, JAM3, PRRC2C, CHSY3, SHISA9, CAPN2, SGCZ, KIF26B, SPATA6, PALLD, NEGR1, KIAA0825, CCSER1, PKP4, PTPRO, NKAIN2, MYO1D, PCDH15, FOXG1, ZPBP, CR1L, IL1RAPL1, AJAP1, MAPK4, LAMA2, FGF12, ATRX, CUX2, MYT1L, AAR2, SNRPN, BASP1, TMEM132D, KCNH7, HECW1, DOCK11, SLC14A1, MT1E, ADGRV1, EMX2, ZNF536, PEX5L, TANC2, REDIC1, MT-ATP8, MT-ND5, GALNTL6, TAFA1, SCN3A, KCNMB2, DOCK9, SCAI, ZMAT4, STS, VSNL1, FMN1, SLC1A3, SAT1, ARL15, DLGAP2, CDH18, PDZD2, NLRX1, NPAS3, SNAP25, UNC5D, LUZP2, AGTPBP1, CADPS2, NMNAT2, CACNG2, XKR4, ADCY1, MICAL2, AGPAT4, EYS, SLC26A3, TSPYL1, PON2, ATP8A2, RALYL, GALNT17, DYNC1I1, CACNA1E, CNTNAP3C, PLEKHH1, ST18, SH3KBP1, CNTN3, SCN8A, ASIC2, RAB3C, DOCK10, CCDC3, CCDC88A, ERC2, PATJ, KCNJ6, CLMN, SORCS1, STOX2, DSCAML1, NBPF19, SYNPR, ELMO1, DPY19L2, RYR2, RAP1GAP2, DSCAM, OSBP2, INPP5D, INSR, NSF, TOX2, ADGRL1, GUCY1A2, CHPT1, DBI, ATP2B1, OLFM3, RBFOX1, SEZ6L, ADD3, PDK4, DNM2, ZER1, SLC12A1, TIAM1, CELF4, TENM3, PLPP7, MT3, CREB5, KCND2, GAS7, MT1G, ITPR1, NXPH1, BCOR, ENTREP2, KHDRBS2, SPTBN4, SPOCK3, NTM, C10orf90, PHACTR1, SAMD12, CAMK2N1, ZNF483, MT-ND4L, LRRTM3, ZNF91, CUX1, CACNA1A, PTPRN2, COBL, HHIP, CLSTN2, ATRNL1, PDE5A, FYN, RAB11FIP2, OXR1, ELAVL3, FGF14, VAMP2, SLC2A13, TEX11, FRRS1L, OLFM1, RNF144A, ABCA13, BMPR1B, GABBR2, MT-CO1, PXDNL, HLA-B, MAP1A, APOE, PPM1H, SRCIN1, SCN2A, APBB2, SHTN1, ZBTB8B, HIP1, CACNB4, ZNF385D
